Source: Rummagene, which extracts columns of genes from supplementary tables. Genes are given as human symbols even where the study used another organism, and not in the table's order.

Genes (1939): A2ML1, A4GALT, AACS, AADAT, AAMP, AARS1, ABAT, ABCA1, ABCA2, ABCA7, ABCC10, ABHD2, ABHD8, ABL1, ABRAXAS2, ACACA, ACAD10, ACAD8, ACADVL, ACAP1, ACBD4, ACER2, ACO1, ACOT11, ACOT2, ACOT8, ACOXL, ACSS3, ACTB, ACTG2, ACTN4, ACTR1A, ACTR5, ACVR1B, ADAM22, ADAMTS12, ADAMTS16, ADAMTS8, ADAP1, ADAT1, ADAT3, ADCY1, ADCY6, ADCY9, ADH5, ADNP, ADORA2B, ADSS1, AFP, AGAP5, AGMAT, AHCYL1, AHDC1, AHNAK, AIG1, AJM1, AJUBA, AK4, AKAP11, AKAP12, AKAP5, AKAP7, AKAP8, AKIRIN1, AKT1, AKT3, ALAS1, ALDH16A1, ALDH5A1, ALG10, ALG3, ALG6, ALKBH3, ALMS1, ALPK2, AMMECR1L, AMN1, AMOTL1, ANAPC16, ANKFY1, ANKRD10, ANKRD36, ANKRD39, ANKRD54, ANKRD9, ANO8, ANP32A, ANXA1, ANXA3, AP1G1, AP1S1, AP2S1, APLP1, APLP2, AQR, ARAP3, ARF1, ARF3, ARF4, ARFIP1, ARFRP1, ARHGAP22, ARHGAP35, ARHGAP39, ARHGAP42, ARHGAP9, ARHGDIB, ARHGEF4, ARHGEF40, ARID3B, ARL3, ARL4C, ARL8B, ARMC1, ARMH4, ARPC2, ARPC5L, ARSB, ASAP1, ASAP3, ASB6, ASB8, ASCC1, ASGR1, ASS1, ASXL1, ATAD1, ATE1, ATOSA, ATOX1, ATP13A3, ATP1A2, ATP2B1, ATP5F1D, ATP5MC1, ATP5PD, ATP6V0B, ATP6V1B2, ATP6V1C1, ATP6V1F, ATP6V1G1, ATP8B2, ATRIP, ATXN1L, ATXN2L, ATXN7, ATXN7L3, AUNIP, AURKB, AXIN1, AXIN2, AZIN1, B3GALNT1, B3GALT1, B3GNT7, B3GNT9, B4GALNT3, B4GALT2, B4GALT4, BABAM1, BAD, BAG3, BAG5, BBC3, BBS5, BCAR1, BCAS4, BCL11A, BCL2L11, BCL2L2, BCL2L2-PABPN1, BCL9L, BCR, BDH1, BDNF, BEND7, BID, BIK, BIN1, BLOC1S1, BLOC1S2, BLTP3B, BLVRB, BMP7, BNIP3L, BPHL, BRAP, BRAT1, BRD4, BRD7, BRME1, BSCL2, BSDC1, BTAF1, BTBD2, BTBD3, BTG2, C11orf96, C12orf60, C13orf42, C14orf93, C18orf32, C19orf47, C19orf53, C1QTNF6, C1orf216, C1orf35, C20orf96, C22orf39, C3, C4orf33, C6orf132, C6orf141, C8orf82, CACNA2D2, CACNG7, CADPS, CADPS2, CALCOCO2, CALHM6, CALU, CAMK2N2, CAMKK2, CAMSAP3, CANX, CARD8, CARHSP1, CASP3, CASP8AP2, CASP9, CBR4, CBX1, CBX3, CBX5, CC2D1A, CC2D2A, CCDC106, CCDC112, CCDC136, CCDC14, CCDC18, CCDC24, CCDC28A, CCDC28B, CCDC32, CCDC50, CCDC51, CCDC74B, CCDC77, CCM2L, CCND2, CCNG2, CCNI, CCNJL, CCNL1, CCPG1, CCT6B, CCT7, CCZ1, CD200, CD2AP, CD2BP2, CD63, CD9, CDC16, CDC34, CDC42BPA, CDC42EP1, CDC45, CDC50A, CDH1, CDH24, CDH3, CDK14, CDK2, CDK5RAP3, CDK9, CDKAL1, CDKN1C, CDR2L, CDS1, CEBPB, CEBPD, CEBPZ, CECR2, CELF1, CENPA, CENPL, CENPM, CENPQ, CENPV, CEP135, CEP15, CEP170B, CEP55, CERS6, CFAP95, CFDP1, CGAS, CGNL1, CGRRF1, CHAF1A, CHD3, CHD4, CHD6, CHD8, CHEK1, CHLSN, CHPF, CHRM3, CHRNA9, CHST14, CHST15, CHST6, CHST8, CIC, CILK1, CILP2, CIRBP, CITED2, CKAP4, CKB, CKS1B, CLASP1, CLCN2, CLCN7, CLDN1, CLDN10, CLDN12, CLDN6, CLGN, CLIC4, CLK3, CLK4, CLP1, CLUH, CNOT10, CNOT11, CNOT4, COA4, COA8, COBL, COG2, COIL, COL12A1, COL14A1, COL16A1, COL18A1, COL23A1, COL2A1, COL5A1, COL5A2, COL6A3, COMMD4, COMMD9, COMTD1, COPS8, COPZ1, CORO1B, COX19, COX20, COX7A2, COX7C, COX8A, COXFA4, CPD, CPS1, CPT2, CRABP2, CRACD, CRADD, CRAT, CREB3, CRIPTO, CRY2, CRYM, CRYZL1, CSAD, CSKMT, CSNK1A1, CSNK1E, CSTF3, CTBP2, CTCF, CTNND1, CTSC, CTSK, CUEDC2, CWC22, CWF19L1, CXCL1, CXCL12, CXCL2, CXCL3, CXCL5, CXCL6, CXXC5, CYB561D2, CYB5A, CYB5D1, CYB5R3, CYB5R5, CYBA, CYCS, CYLD, CYP2U1, CYP4V2, CYTH2, CZIB, DAB2IP, DARS2, DAZAP1, DBF4, DBN1, DCLK1, DCTN1, DCTN4, DCTPP1, DDA1, DDIT3, DDIT4, DDOST, DDT, DDTL, DDX19A, DDX19B, DDX23, DDX54, DEAF1, DECR2, DEDD2, DELE1, DENND6A, DEPDC1B, DERL3, DGKA, DGKH, DGUOK, DHDDS, DHRS3, DHX15, DHX29, DHX8, DIAPH3, DIDO1, DLG4, DLGAP1, DLGAP3, DMKN, DMXL1, DNAAF2, DNAAF4, DNAJA2, DNAJB12, DNAJB6, DNAJC12, DNAJC16, DNAJC25, DNAJC4, DNAJC5, DNAJC6, DNAL1, DNM1L, DNMT3A, DNTTIP2, DOCK4, DOCK5, DOK3, DOLK, DPCD, DPH2, DPM1, DPM2, DPPA2, DPPA4, DPYSL4, DRAM1, DRG1, DSE, DSTYK, DTNA, DTWD2, DUSP14, DUSP6, DVL2, DYM, E2F2, E2F3, E2F4, ECE2, ECEL1, ECI2, ECPAS, EDEM1, EDF1, EDN1, EDNRB, EEF1D, EEF1G, EEIG1, EFCAB7, EFR3A, EFS, EGLN1, EGR1, EI24, EIF2AK4, EIF3E, EIF3I, EIF3K, EIF3L, EIF4E, EIF4G1, EIF5A, ELAVL2, ELF1, ELF2, ELK4, ELMO1, ELMO3, ELOVL7, EMILIN2, EML2, EMP3, ENDOV, ENSA, ENY2, EP300, EPB41L1, EPHA2, EPHB4, EPN1, EPS8L2, ERBB2, ERCC3, ERF, ERG28, ERGIC1, ERGIC2, ERI3, ESPL1, ESPN, ESRRA, ETAA1, ETF1, ETFA, ETFB, ETNK2, ETV1, ETV4, EXOC1, EXOC7, EXOC8, EXOSC2, EXT1, EZH1, EZR, F11R, FABP6, FADS1, FADS2, FADS3, FAHD2B, FAIM, FAM114A1, FAM124A, FAM131A, FAM133B, FAM149A, FAM168A, FAM171B, FAM174B, FAM174C, FAM193A, FAM193B, FAM50B, FANCE, FAR2, FARP2, FASN, FAT1, FAT3, FBLIM1, FBLN1, FBP1, FBRS, FBXL15, FBXL18, FBXL5, FBXL7, FBXO10, FBXO17, FBXO27, FBXO41, FBXO45, FBXO9, FBXW5, FCHSD1, FEN1, FES, FEZ1, FGD4, FGF2, FGFBP3, FGFR2, FGFR4, FGFRL1, FHIP1A, FHOD1, FIGN, FIGNL1, FILIP1, FIZ1, FKBP11, FKBP2, FLAD1, FLNB, FLNC, FLT1, FLT4, FLVCR1, FLVCR2, FMO4, FNBP4, FNDC8, FOXD3, FOXH1, FOXI3, FOXO1, FOXO3, FREM2, FSAF1, FSCN1, FSD1, FUBP3, FURIN, FUT1, FUT4, FXYD6, FZD7, G3BP1, GAB2, GABRA5, GABRB3, GABRP, GAL, GAL3ST1, GALNT1, GALNT10, GALNT4, GAMT, GAN, GAPDHS, GAPVD1, GARIN1B, GATAD2A, GATD1, GBA2, GCAT, GCLM, GDF11, GDF15, GDF3, GDPD5, GFUS, GID8, GIGYF1, GINM1, GINS2, GJC3, GLB1L2, GLB1L3, GLDC, GLI1, GLI2, GLIPR1, GLS, GMEB1, GMEB2, GMFB, GNA12, GNA14, GNAL, GNG10, GNG3, GNPAT, GNPDA1, GNPTAB, GNPTG, GOLGA1, GOLPH3, GOLPH3L, GOLT1A, GORAB, GOSR1, GOT2, GPATCH11, GPATCH2L, GPC6, GPHN, GPLD1, GPR137, GPR176, GPR87, GPRASP2, GPS2, GPT2, GPX4, GRAMD1B, GRB10, GRID2, GRIN2D, GRK6, GRM4, GRSF1, GSDME, GSE1, GSK3A, GSTA4, GSTO1, GSTO2, GSTP1, GSTT1, GSTZ1, GTF2A1, GTPBP3, GUCA1A, GULP1, H1-0, H3-3A, HAPSTR1, HAUS3, HAUS4, HAX1, HCFC1R1, HCN4, HCST, HDAC1, HDAC2, HDAC5, HDDC3, HEATR5B, HELZ2, HES1, HES3, HEXIM2, HEY2, HID1, HIPK3, HIVEP1, HIVEP2, HK1, HLCS, HMGN2, HMOX1, HNRNPA1, HNRNPA1L2, HNRNPA2B1, HNRNPAB, HNRNPC, HNRNPF, HNRNPH1, HOMEZ, HPS1, HRC, HROB, HS3ST2, HS3ST5, HSD17B4, HSPA2, HSPA5, HSPB8, HTATIP2, HTR7, IBTK, ICMT, ID3, IDO1, IER2, IER5, IFFO1, IFI30, IFIT5, IFNLR1, IFRD1, IFT56, IGDCC3, IGF2BP1, IGLON5, IGSF21, IGSF8, IL17RA, IL17RD, IL32, IL34, IL6R, IMP3, IMP4, INF2, ING4, INHBE, INPP5A, INPP5F, INPP5J, INPP5K, INPPL1, IPO4, IPO5, IQCC, IQGAP2, IRF1, IRF2, IRF7, IRS1, IRX2, ISG20L2, ISYNA1, ITGA1, ITGA2, ITGA4, ITGA5, ITGA7, ITGB3BP, ITLN2, ITSN1, ITSN2, IWS1, JAK1, JAKMIP2, JMJD4, JMY, KARS1, KAT8, KBTBD4, KCNF1, KCNG1, KCNK1, KCTD1, KCTD11, KCTD15, KCTD2, KCTD3, KCTD6, KDELR1, KDM4C, KHDC1, KIAA0040, KIAA0930, KIAA1671, KIAA2013, KIF1A, KIF20B, KIF26A, KIF2C, KIF3B, KIFC2, KIRREL2, KLC1, KLF12, KLF16, KLF5, KLHDC10, KLHL20, KLHL5, KLKB1, KMT2D, KMT2E, KPNB1, KRR1, KRTCAP2, L1TD1, L3MBTL2, LAD1, LANCL1, LARP1, LAT, LCK, LDB2, LDLR, LETM1, LFNG, LIF, LIG3, LIME1, LIN37, LIN7A, LIN9, LIPG, LMBR1L, LMNB1, LMO3, LMO7, LMTK3, LOC728743, LPIN2, LPL, LRCH3, LRFN4, LRIG1, LRP10, LRP8, LRR1, LRRC14, LRRC8A, LRRC8B, LRTOMT, LSM6, LTBP1, LTBP4, LTBR, LY6E, LYNX1, LZTS1, M6PR, MAB21L4, MAFK, MAGOH, MALT1, MAML1, MAN2C1, MAP10, MAP2, MAP2K6, MAP3K12, MAP3K2, MAPK8IP1, MARCHF5, MARCKS, MARCKSL1, MARK2, MARVELD3, MATCAP1, MBOAT1, MBP, MCAM, MCF2L2, MCL1, MCM10, MCM5, MCOLN1, MCU, MDFI, MDH1, MDN1, MDP1, MED12L, MED18, MED19, MEF2B, MEF2D, MEGF8, MELK, MEPCE, METAP1, METTL17, METTL22, METTL25B, METTL3, MFGE8, MFSD6, MGA, MGAT1, MGAT2, MGAT4B, MGAT4C, MGAT5, MICAL3, MIDN, MIEN1, MIER2, MIF, MKNK2, MKRN1, MLLT10, MMP14, MMP15, MMP16, MMP17, MMP25, MNAT1, MOCS3, MORC2, MPND, MPV17L2, MPZL1, MRAP2, MRAS, MRI1, MRPL19, MRPL23, MRPL28, MRPL34, MRPL37, MRPL40, MRPL42, MRPL48, MRPL52, MRPL55, MRPS31, MRPS5, MRS2, MSL2, MTCH2, MTFP1, MTFR1, MTFR1L, MTHFD1, MTMR12, MTO1, MTREX, MVD, MXI1, MYADM, MYC, MYCBP2, MYCN, MYL9, MYLK, MYO1E, MYOF, MYOZ1, MYOZ3, MYSM1, MZT2B, N4BP2L2, NAA15, NAA38, NAA40, NAB1, NAB2, NACC1, NAGLU, NALF1, NAPB, NARS2, NAT9, NAV1, NAV2, NBEA, NCOA1, NCOA2, NCOA7, NDRG2, NDUFA13, NDUFAF2, NDUFAF7, NDUFC1, NDUFS3, NDUFS7, NEURL4, NFAT5, NFE2L1, NFKB2, NFKBID, NFRKB, NGLY1, NHERF1, NHP2, NHSL1, NHSL3, NKAIN1, NKD1, NLE1, NLGN4X, NLN, NME4, NOL11, NOL3, NOL9, NOP2, NOTCH1, NPEPPS, NPIPB5, NPPB, NPR2, NPRL2, NQO2, NR2C2AP, NR2F6, NR3C1, NR5A2, NRP2, NRROS, NRSN2, NSD1, NSMCE4A, NTMT1, NUAK1, NUAK2, NUCKS1, NUCLEOLIN, NUDCD1, NUDT22, NUDT4, NUMA1, NUP188, NUP205, NUP50, NYAP1, OAZ2, OBSL1, OCEL1, ODF2L, OLFM1, OPA3, OPTN, ORMDL2, OSBPL3, OSBPL6, OSBPL7, OSBPL9, OTUB1, OTUD3, OXA1L, P2RX4, PAAF1, PABIR1, PABPN1, PACSIN2, PAFAH1B3, PALLD, PAM, PAN3, PANK1, PANK4, PAPLN, PAPSS2, PAQR7, PARP16, PATZ1, PAXIP1, PAXX, PCBP2, PCCA, PCCB, PCDH1, PCDHGC3, PDE6D, PDE7A, PDGFB, PDLIM1, PDLIM7, PDS5B, PDZD8, PEBP1, PEDS1, PELO, PEX11G, PEX16, PEX26, PFAS, PFKFB4, PFKM, PFKP, PGAP3, PGAP6, PGGT1B, PGM1, PHACTR2, PHC1, PHC2, PHF14, PHF19, PHF21B, PHF3, PHF5A, PHKG2, PHLDA1, PHLPP2, PHPT1, PHYH, PHYHD1, PHYKPL, PIF1, PIGL, PIGM, PIGP, PIH1D1, PIK3R1, PIK3R3, PIM1, PINK1, PIP5KL1, PKD2, PKMYT1, PKNOX1, PKP4, PLA2G3, PLA2G7, PLAU, PLBD1, PLBD2, PLCB3, PLCD3, PLD3, PLEKHB1, PLEKHG4, PLEKHG4B, PLEKHG5, PLEKHG6, PLEKHM2, PLEKHO2, PLK3, PLK4, PLOD1, PLOD3, PLSCR1, PLXNB1, PMAIP1, PMEL, PMM2, PNKD, PNMA1, PNMA2, PNMT, PNPLA6, POC1A, POC1B, PODXL, POLDIP3, POLE2, POLE4, POLL, POLR2E, POLR2K, POLR3B, POMGNT1, POMT2, POP7, PPARD, PPFIA3, PPIL1, PPIL4, PPM1B, PPM1F, PPM1L, PPM1N, PPP1R12C, PPP1R14B, PPP1R16A, PPP1R35, PPP1R3C, PPP1R9A, PPP2R3A, PPP6R1, PRADC1, PRC1, PRDM4, PREX1, PRICKLE1, PRKACB, PRKAG1, PRKD3, PRKX, PRMT3, PRMT5, PRP4K, PRPF18, PRR13, PRR7, PRRC2B, PRSS8, PRX, PRXL2A, PRXL2B, PSEN1, PSENEN, PSMB5, PSMB7, PSMC3, PSMD14, PSMD2, PSMD5, PSMD6, PSMD9, PTAR1, PTEN, PTER, PTGR1, PTMA, PTP4A3, PTPDC1, PTPN18, PTPN9, PTPRCAP, PTRH1, PTTG1, PUM1, PWP1, PWWP2A, PXDN, PXN, PYCR3, PYGM, PYGO2, QRSL1, R3HDM2, RAB11FIP3, RAB11FIP5, RAB12, RAB17, RAB2B, RAB36, RAB38, RAB3A, RAB42, RAB5B, RAB6A, RABEP2, RAD18, RAD50, RAD51D, RAD54L, RAN, RANBP17, RANGAP1, RAP1GAP2, RAP2A, RAP2B, RAPGEF1, RAPGEF2, RAPGEF5, RARG, RARRES2, RASA2, RASA3, RASGEF1A, RASGRF2, RASGRP2, RASIP1, RBCK1, RBM19, RBM22, RBM23, RBM28, RBMS1, RBPJ, RBPMS2, RBX1, RC3H1, RCAN3, RCC2, RCCD1, RCE1, RCN1, RCN2, RCOR1, RCOR2, RECQL4, REEP2, REEP3, REPIN1, RESF1, RETREG3, RETSAT, REXO1, REXO2, RFC1, RFC3, RFC5, RFFL, RFXANK, RGL4, RGS10, RGS12, RGS2, RHBDD1, RHEB, RHEBL1, RHOB, RHOBTB2, RHOF, RHOH, RILP, RIMKLB, RIN1, RIPK1, RMND1, RMND5B, RND1, RNF14, RNF144B, RNF145, RNF149, RNF168, RNF175, RNF185, RNF19A, RNF215, RNF216, RNF217, RNF220, RNF26, RNF38, RNF40, RNF44, ROR1, RORA, RORB, RPAP1, RPL10A, RPL11, RPL17, RPL22, RPL35, RPL35A, RPL36AL, RPLP0, RPN1, RPS15, RPS26, RPS29, RPS6KA1, RPS6KB1, RPS6KB2, RPS8, RPTOR, RPUSD2, RRP15, RSL24D1, RSPH3, RTEL1, RTKN, RTN2, RTN4IP1, RTN4RL2, RUFY1, RUFY3, RWDD1, S100A11, S100PBP, SACK1F, SACM1L, SAE1, SALL1, SALL2, SAMD15, SAMD4A, SAR1B, SARNP, SATB1, SCAND1, SCAPER, SCGB3A2, SCHIP1, SCLT1, SCNN1A, SCOC, SCYL1, SDE2, SEC14L2, SEC14L4, SEC24A, SEC24D, SEL1L, SEL1L3, SEMA4C, SEMA6B, SENP1, SEPHS1, SERHL2, SERPINB1, SERPINB6, SERPINB9, SERPINE1, SERPING1, SERPINH1, SERTAD1, SERTAD3, SESN3, SETD1B, SF1, SFRP2, SFT2D3, SFXN2, SFXN5, SGMS2, SGSM2, SGTB, SH2B1, SH2D3A, SH2D3C, SH3BGRL3, SH3BP2, SH3D19, SH3GL1, SHC1, SHISA5, SHISAL2B, SHKBP1, SIN3A, SIPA1L1, SIPA1L2, SIRAL2, SIRT1, SIVA1, SIX4, SLAIN1, SLC12A9, SLC16A12, SLC16A5, SLC17A9, SLC18A2, SLC1A3, SLC1A5, SLC22A17, SLC22A23, SLC25A15, SLC25A40, SLC2A1, SLC2A11, SLC2A4RG, SLC30A5, SLC33A2, SLC35F1, SLC35F6, SLC37A1, SLC38A12, SLC38A9, SLC39A10, SLC41A1, SLC43A1, SLC43A2, SLC43A3, SLC45A3, SLC45A4, SLC4A3, SLC4A5, SLC4A7, SLC61A1, SLC67A1, SLC6A6, SLC6A9, SLC7A5, SLC7A7, SLC8B1, SLMAP, SLU7, SMAD1, SMAD3, SMARCA4, SMARCB1, SMC5, SMIM12, SMIM20, SMIM3, SMPD4, SMS, SMTN, SMUG1, SMYD2, SMYD5, SNAI3, SNAP47, SNAPC5, SNF8, SNTG2, SNUPN, SNX11, SNX21, SNX33, SOCS2, SORBS1, SOX11, SOX12, SOX13, SP3, SPARC, SPART, SPEN, SPG21, SPIN1, SPINDOC, SPP1, SPR, SPRED1, SPRTN, SPRY1, SPRY2, SPRY4, SPRYD3, SPRYD7, SPTBN1, SQSTM1, SRC, SRCAP, SRD5A3, SRPK2, SRRT, SSBP4, ST14, ST3GAL2, ST6GALNAC4, STAMBP, STAP2, STAT6, STC1, STK11, STK11IP, STK17B, STK32C, STMN1, STMN3, STOM, STON2, STRA6, STT3A, STX10, STX2, STX6, SULT1A1, SUOX, SUPT16H, SUPV3L1, SWAP70, SYCE1L, SYTL1, TAC3, TADA2A, TAF12, TALDO1, TANGO6, TANK, TARBP2, TARS2, TBC1D10A, TBC1D10B, TBC1D19, TBC1D20, TBC1D22B, TBC1D9B, TBKBP1, TCEA1, TCF7L2, TCFL5, TDRD3, TEAD3, TEAD4, TEF, TENM3, TENT5B, TERF1, TERF2IP, TET3, TFAP4, TFCP2L1, TFRC, TGIF1, TGOLN2, THOC6, THOC7, THY1, THYN1, TIAL1, TIGD4, TIGD5, TIMM10, TJAP1, TLE3, TLN1, TM9SF1, TM9SF4, TMA7, TMBIM1, TMCC2, TMED5, TMED8, TMEM115, TMEM120B, TMEM132B, TMEM140, TMEM143, TMEM147, TMEM154, TMEM160, TMEM161A, TMEM167A, TMEM168, TMEM170A, TMEM18, TMEM184B, TMEM186, TMEM198, TMEM208, TMEM209, TMEM222, TMEM231, TMEM234, TMEM250, TMEM253, TMEM258, TMEM53, TMEM80, TMPRSS13, TMPRSS3, TMT1B, TMTC1, TMUB2, TMX2, TNFRSF12A, TNFRSF1A, TNFRSF25, TNFSF11, TNIP2, TNK1, TNNC2, TNNI3, TNNT1, TNNT2, TNRC18, TNRC6C, TOB2, TOM1, TOMM5, TOR2A, TOX, TOX4, TPBG, TPCN1, TPD52L1, TPD52L2, TPGS1, TRAF2, TRAM1, TRIB3, TRIM13, TRIM2, TRIM36, TRIM4, TRIM41, TRIM46, TRIM52, TRIM71, TRIM8, TRIO, TRIP10, TRIP6, TRMT1, TRMT61A, TRNP1, TROAP, TRPM3, TRPM4, TRPT1, TSC22D4, TSHZ3, TSLP, TSNARE1, TSNAX, TSPAN14, TSPAN15, TSPAN18, TSPAN3, TSPAN5, TSPYL1, TSPYL4, TSR1, TSR3, TSTD1, TTBK2, TTC1, TTC19, TTC3, TTC39A, TTC4, TTC9, TTC9C, TTLL1, TTLL5, TTLL7, TTYH3, TUBA1A, TUBA1B, TUBA1C, TUBB6, TUBD1, TUBG1, TUBG2, TUFM, TULP4, TXLNA, TYRO3, U2AF1L4, U2AF2, UBB, UBE2D2, UBE2G1, UBE2I, UBE2L6, UBE2Z, UBLCP1, UBR5, UBTF, UBXN1, UCP2, UFSP1, UGP2, UHRF2, UNC13A, UNC45A, UNKL, UQCC4, USB1, USF1, USHBP1, USP18, USP28, USP54, USP7, USP8, VANGL2, VASH2, VASN, VASP, VCAN, VDAC2, VEGFA, VEGFB, VEPH1, VGF, VIL1, VKORC1, VMA22, VPS33B, VPS54, VSIG10, VWA8, WBP11, WBP4, WDPCP, WDR19, WDR33, WDR36, WDR5, WDR53, WDR54, WDR72, WDR73, WEE1, WLS, WRAP73, WRNIP1, WSB2, WSCD1, WWC1, XBP1, XRCC4, XTBD1, YARS1, YARS2, YBX2, YIF1A, YIPF2, YJEFN3, YWHAZ, ZBTB1, ZBTB17, ZBTB18, ZBTB2, ZBTB25, ZBTB3, ZBTB37, ZBTB38, ZBTB39, ZBTB44, ZBTB46, ZBTB7B, ZBTB8B, ZC3H18, ZC3H4, ZC3HC1, ZDHHC13, ZDHHC22, ZDHHC5, ZFAT, ZFP62, ZFP64, ZFTA, ZFTRAF1, ZGPAT, ZHX2, ZIC2, ZIC5, ZMIZ1, ZMYND8, ZNF114, ZNF2, ZNF212, ZNF219, ZNF239, ZNF274, ZNF277, ZNF281, ZNF282, ZNF318, ZNF319, ZNF32, ZNF329, ZNF346, ZNF358, ZNF398, ZNF425, ZNF48, ZNF483, ZNF485, ZNF514, ZNF526, ZNF532, ZNF544, ZNF557, ZNF577, ZNF579, ZNF581, ZNF606, ZNF609, ZNF613, ZNF623, ZNF629, ZNF644, ZNF649, ZNF689, ZNF706, ZNF717, ZNF740, ZNF775, ZNF783, ZNF784, ZNF786, ZNF827, ZNF830, ZNG1F, ZNRF3, ZRANB1, ZSCAN18, ZSCAN2, ZSWIM3, ZSWIM4, ZSWIM7, ZW10
Column: 13059_2024_3365_MOESM2_ESM.xlsx-6hrs_E-P-IN-Gene

Genes (1892): A4GALT, AACS, AADAT, AAMP, AARS1, ABAT, ABCA1, ABCC10, ABHD16B, ABHD2, ABHD8, ABL1, ABRAXAS2, ACACA, ACAD8, ACADVL, ACAP1, ACBD4, ACIN1, ACO1, ACOT7, ACOT8, ACOXL, ACSS3, ACTB, ACTG2, ACTN1, ACTN4, ACTR1A, ACTR5, ACVR1B, ADAM15, ADAM22, ADAMTS12, ADAMTS16, ADAMTS8, ADAP1, ADAT1, ADCY1, ADCY5, ADCY6, ADCY9, ADH5, ADNP, ADORA2B, AFAP1, AFG3L2, AFP, AGMAT, AHCYL1, AHDC1, AHI1, AHNAK, AIG1, AJUBA, AK4, AKAP12, AKAP5, AKAP7, AKAP8, AKIP1, AKIRIN1, AKT1, AKT3, ALAS1, ALDH16A1, ALG6, ALKBH3, ALMS1, AMMECR1L, AMN1, ANAPC15, ANK1, ANKFY1, ANKRD1, ANKRD10, ANKRD36, ANKRD39, ANKRD46, ANKRD54, ANKRD9, ANKS6, ANO8, ANP32A, ANXA1, ANXA2, ANXA3, AP1G1, AP1S1, AP2S1, APBA2, APLP2, AQR, ARAP3, ARF1, ARFIP1, ARFRP1, ARHGAP22, ARHGAP35, ARHGAP39, ARHGAP42, ARHGAP9, ARHGEF10, ARHGEF40, ARID3B, ARL3, ARL4C, ARL8B, ARPC2, ARPC5L, ARSB, ASAP1, ASAP3, ASB6, ASB8, ASGR1, ASPSCR1, ASS1, ASXL1, ATAD1, ATE1, ATOX1, ATP1A2, ATP2B1, ATP5F1D, ATP5MC1, ATP5PD, ATP6V0B, ATP6V1B2, ATP6V1C1, ATP6V1F, ATP6V1G1, ATP8B2, ATRIP, ATXN1L, ATXN2L, ATXN7, ATXN7L3, AUNIP, AURKB, AXIN1, AXIN2, B3GALT1, B3GAT1, B3GNT7, B4GALT2, B4GALT4, BABAM1, BAD, BAG3, BAG5, BBC3, BBS12, BBS5, BCAS4, BCL2L11, BCL2L2, BCL2L2-PABPN1, BCL9L, BCR, BDH1, BEND7, BHLHE40, BIK, BIN1, BLOC1S1, BLOC1S2, BLTP3B, BLVRB, BMP7, BNIP3L, BPHL, BRAT1, BRD4, BRD7, BRMS1, BSCL2, BSDC1, BSG, BTBD2, BTBD3, C11orf96, C12orf60, C14orf119, C14orf93, C18orf32, C19orf47, C1orf216, C1orf35, C22orf39, C6orf132, C6orf89, C8orf82, CABLES2, CACNA2D2, CACNB3, CACNG7, CADPS, CALHM6, CALN1, CALU, CAMK2N2, CAMKK2, CAMSAP3, CAND1, CANX, CAPN1, CARD10, CARD8, CARHSP1, CASP3, CASP8AP2, CASP9, CBR4, CBX1, CBX5, CC2D1A, CC2D2A, CCDC112, CCDC127, CCDC136, CCDC14, CCDC24, CCDC28A, CCDC28B, CCDC32, CCDC50, CCDC51, CCDC59, CCM2L, CCNI, CCNJL, CCNL1, CCPG1, CCT7, CD200, CD2AP, CD2BP2, CD63, CD9, CDC16, CDC34, CDC42BPA, CDC42EP1, CDC45, CDC50A, CDC50B, CDH1, CDH24, CDH3, CDK14, CDK2, CDK5RAP3, CDK9, CDKAL1, CDKN1C, CDR2L, CDS1, CEBPB, CEBPD, CEBPZ, CECR2, CELF1, CENPA, CENPL, CENPM, CENPQ, CENPV, CEP135, CEP15, CEP170B, CEP55, CEP70, CERS6, CFAP95, CFDP1, CGNL1, CGRRF1, CHAF1A, CHCHD10, CHD4, CHD6, CHD7, CHD8, CHEK1, CHPF, CHRM3, CHST14, CHST15, CHST6, CHST8, CIC, CILK1, CIRBP, CKAP4, CKB, CKS1B, CLASP1, CLCN2, CLDN1, CLDN12, CLDN6, CLIC4, CLK3, CLK4, CLMB, CLN8, CLP1, CLSPN, CLSTN1, CLUH, CNIH2, CNOT10, CNOT11, CNOT4, CNTNAP1, COA4, COA8, COBL, COG2, COG4, COIL, COL12A1, COL14A1, COL16A1, COL18A1, COL2A1, COL5A2, COMMD4, COMMD9, COMTD1, COPZ1, CORO1B, COX19, COX20, COX7A2, COX7C, COX8A, COXFA4, CPD, CPS1, CPT2, CRABP2, CRACD, CRAT, CREB3, CREB5, CREG1, CRIP3, CRIPTO, CRYM, CRYZL1, CSAD, CSKMT, CSNK1A1, CSNK1E, CSTF3, CTBP2, CTDSP1, CTNND1, CTSC, CTU2, CUEDC2, CWC22, CWF19L1, CXCL1, CXCL12, CXCL3, CXCL5, CXCL6, CXXC5, CYB561D2, CYB5A, CYB5D1, CYB5R3, CYB5R5, CYBA, CYCS, CYP4V2, CYTH2, CZIB, DAB2IP, DAGLA, DARS2, DAZAP1, DBF4, DBN1, DCLK1, DCTN1, DCTN2, DCTN4, DCTPP1, DDA1, DDIT3, DDIT4, DDOST, DDT, DDTL, DDX19A, DDX19B, DDX23, DDX54, DEAF1, DECR2, DEDD2, DELE1, DENND2B, DENND6A, DEPDC1B, DERL3, DGUOK, DHDDS, DHRS3, DHX15, DHX8, DIAPH3, DLG4, DLGAP3, DMKN, DMXL1, DNAAF2, DNAAF4, DNAJB12, DNAJB6, DNAJC16, DNAJC25, DNAJC4, DNAJC5, DNAJC6, DNAL1, DNM1L, DNMT3A, DNTTIP2, DOCK4, DOCK5, DOLK, DOLPP1, DPCD, DPH2, DPM1, DPM2, DPPA2, DPPA4, DPYSL4, DRG1, DSE, DSTYK, DTNA, DTWD2, DUS1L, DUSP14, DUSP16, DUSP6, DYM, E2F2, E2F3, E2F4, ECE2, ECI2, ECPAS, EDEM1, EDF1, EDNRB, EEF1B2, EEF1D, EEF1G, EEIG1, EFHD2, EFNA2, EFR3A, EFS, EGLN1, EGR1, EI24, EIF2AK4, EIF3E, EIF3I, EIF3L, EIF4B, EIF4E, EIF4G1, EIF5A, ELAVL2, ELF1, ELF2, ELK4, ELMO1, ELMO3, ELMOD3, ELOVL4, ELOVL7, EML2, EMP3, ENDOV, ENSA, ENY2, EP300, EPB41L1, EPHA2, EPHB4, EPS15, EPS8L2, ERBB2, ERCC3, ERF, ERG28, ERGIC1, ERGIC2, ERI3, ESPL1, ESRRA, ESYT3, ETAA1, ETF1, ETFA, ETFB, ETNK2, ETV1, ETV4, ETV5, EXOC1, EXOC7, EXOC8, EXOSC2, EXT1, EZH1, EZR, F11R, FABP6, FADS1, FADS2, FADS3, FAF2, FAHD2B, FAIM, FAM114A1, FAM131A, FAM168A, FAM174C, FAM185A, FAM193A, FAM53B, FANCE, FAR2, FASN, FAT1, FAT3, FBLIM1, FBLN1, FBN2, FBP1, FBXL15, FBXL18, FBXL7, FBXO17, FBXO27, FBXO41, FBXO45, FBXO9, FBXW5, FCHSD1, FEN1, FES, FEZ1, FEZF1, FGD4, FGF2, FGFR2, FGFR3, FGFR4, FHIP1A, FHOD1, FIGN, FIGNL1, FIGNL2, FIS1, FIZ1, FKBP11, FKBP1B, FKBP2, FLAD1, FLNB, FLNC, FLT1, FLT4, FLVCR1, FLVCR2, FNBP4, FOXD3, FOXH1, FOXI3, FOXJ1, FOXL2, FOXO1, FOXO3, FREM2, FSAF1, FSCN1, FSD1, FUBP3, FURIN, FUT1, FXYD6, FZD7, G3BP1, GABRB3, GADD45G, GAL, GALNT10, GALNT12, GALNT7, GAMT, GAN, GAPDHS, GAPVD1, GARIN1B, GATAD2A, GATD1, GBA2, GCAT, GCFC2, GCLM, GDF11, GDF15, GDPD5, GET4, GFUS, GIGYF1, GINM1, GINS2, GINS3, GLB1L2, GLB1L3, GLDC, GLI1, GLI2, GLS, GMEB1, GMEB2, GMFB, GNA12, GNA14, GNAL, GNAZ, GNG10, GNG3, GNPAT, GNPDA1, GNPTAB, GNPTG, GOLGA1, GOLPH3, GOLPH3L, GOLT1A, GORAB, GOSR1, GPATCH11, GPATCH2L, GPC6, GPLD1, GPR137, GPR176, GPR27, GPRIN1, GPS2, GPX4, GRAMD1B, GRID2, GRIP1, GRK6, GRM4, GRWD1, GSE1, GSK3A, GSTA4, GSTO1, GSTO2, GSTT1, GSTZ1, GTF2A1, GTPBP3, GUCA1A, GULP1, GYG1, H1-0, H2AJ, H3-3A, H4C16, HAPSTR1, HAUS3, HAUS4, HAX1, HCFC1R1, HCN4, HDAC1, HDAC5, HDDC3, HEATR5B, HELZ2, HERC4, HES1, HES3, HEXIM2, HEY2, HIPK3, HIVEP1, HK1, HLCS, HLTF, HMGN2, HMOX1, HNRNPA1, HNRNPA1L2, HNRNPAB, HNRNPC, HNRNPF, HNRNPH1, HNRNPU, HOMEZ, HPS1, HROB, HS3ST2, HS3ST5, HSD17B4, HSPA2, HSPA5, HSPA9, HSPB8, HTATIP2, HTR1D, HTR3A, HTR7, ICMT, ID2, ID3, IDO1, IER2, IER5, IFFO1, IFI30, IFIT5, IFNLR1, IFRD1, IFT56, IGDCC3, IGF2BP1, IGFBP2, IGFBP6, IGFLR1, IGLON5, IGSF21, IGSF8, IL17RA, IL32, IL6R, IMP3, IMP4, INF2, ING4, INHBE, INO80D, INPP5A, INPP5F, INPP5J, INPPL1, IPO4, IPO5, IPO7, IQCC, IQCE, IQGAP2, IRF1, IRF2, IRS1, IRX2, ISG20L2, ISYNA1, ITGA1, ITGA2, ITGA4, ITGA5, ITGA7, ITLN2, ITSN1, ITSN2, IWS1, JAK1, JAKMIP2, JMJD4, JUND, KARS1, KAT8, KBTBD4, KCNG1, KCNK1, KCTD1, KCTD11, KCTD15, KCTD2, KDELR1, KDM3B, KDM4C, KHDC1, KIAA0040, KIAA0930, KIAA1671, KIAA2013, KIF1A, KIF20B, KIF26A, KIF2C, KIFC2, KLC1, KLF12, KLF13, KLF16, KLF7, KLHDC10, KLHL5, KLKB1, KLRG1, KMT2D, KPNA4, KPNA6, KPNB1, KREMEN2, KRR1, KRTCAP2, L1TD1, L3MBTL2, LAD1, LAMA5, LAMTOR1, LARP1, LARP1B, LCK, LDB2, LDLR, LDLRAD3, LETM1, LFNG, LIG3, LIMCH1, LIME1, LIMK2, LIN37, LIN7A, LIN7B, LIPG, LMBR1L, LMNB1, LMO7, LMTK3, LRIG1, LRIG2, LRP10, LRP8, LRR1, LRRC14, LRRC2, LRRC8A, LRRC8B, LRTOMT, LSM6, LTBP1, LTBP4, LTV1, LURAP1, LY6E, LYNX1, LYSMD1, LZTS1, LZTS2, M6PR, MAB21L4, MAFK, MAGOH, MAML1, MAN2C1, MAP2, MAP2K6, MAP3K12, MAP3K2, MAP4K2, MAP6, MAPK1, MAPK8, MARCHF5, MARCKS, MARCKSL1, MARK2, MARVELD3, MATCAP1, MAU2, MBOAT1, MBP, MCAM, MCL1, MCM10, MCM5, MCOLN1, MDFIC, MDN1, MDP1, MED12L, MED18, MED19, MEF2B, MEF2D, MEGF8, MELK, MEN1, MEPCE, METAP1, METTL17, METTL22, METTL25, METTL25B, METTL3, MFAP5, MFGE8, MFN2, MGA, MGAT1, MGAT2, MGAT4B, MGAT5, MICAL3, MIDN, MIER2, MIF, MIIP, MKNK2, MKRN1, MLLT10, MLPH, MMP11, MMP14, MMP15, MMP16, MMP17, MMP25, MNAT1, MOCS3, MORC2, MPND, MPV17L2, MPZL1, MRAP2, MRC2, MRPL19, MRPL23, MRPL24, MRPL28, MRPL34, MRPL37, MRPL40, MRPL43, MRPL48, MRPL52, MRPL55, MRPS10, MRPS31, MRPS5, MRS2, MTCH2, MTF2, MTFP1, MTFR1, MTFR1L, MTHFD1, MTMR12, MTO1, MVD, MXI1, MYADM, MYB, MYC, MYCBP2, MYCN, MYH14, MYL9, MYLIP, MYLK, MYO1E, MYOF, MYOZ1, MYOZ3, MYSM1, MZT2B, N4BP2L2, NAA15, NAA38, NAA40, NAB1, NAB2, NACC1, NACC2, NAGLU, NALF1, NAPB, NAT9, NAV1, NAV2, NBEA, NCAPD3, NCOA1, NCOA2, NCOA7, NDRG2, NDST1, NDUFA13, NDUFAF2, NDUFAF7, NDUFC1, NDUFS1, NDUFS3, NDUFS5, NDUFV3, NEDD4L, NES, NEURL4, NFATC2IP, NFE2L1, NFKB2, NFRKB, NGEF, NGLY1, NHERF1, NHP2, NHSL1, NHSL3, NIPAL3, NKAIN1, NLE1, NLGN4X, NME4, NOA1, NOL11, NOL9, NOP2, NOTCH1, NPEPPS, NPIPB5, NPPB, NPR2, NPRL2, NPTX1, NQO2, NR2F6, NR3C1, NRCAM, NRP2, NRSN2, NSD1, NSMCE4A, NTMT1, NTS, NUAK1, NUAK2, NUCLEOLIN, NUDCD1, NUDT22, NUMA1, NUP188, NUP205, NYAP1, OBSL1, OLFM1, OPA3, ORMDL2, OSBPL3, OSBPL6, OSBPL7, OSBPL9, OTUB1, OTUD1, OTUD3, OXA1L, OXSM, P2RX4, PAAF1, PABIR1, PABPN1, PACSIN2, PAFAH1B3, PALLD, PAM, PAN3, PANK1, PANK4, PAPLN, PAPSS2, PAQR4, PAQR7, PATZ1, PAXIP1, PAXX, PBXIP1, PCBP2, PCCA, PCDH1, PCDH7, PCDHGC3, PCOLCE2, PDCD6, PDE6D, PDE7A, PDGFB, PDLIM1, PDLIM7, PDS5B, PDZD8, PEA15, PEBP1, PEDS1, PEF1, PELO, PEX26, PFAS, PFKM, PGAP3, PGAP6, PGGT1B, PGM1, PHACTR2, PHC1, PHC2, PHF14, PHF19, PHF3, PHF5A, PHKG2, PHLDA2, PHLPP2, PHPT1, PHYH, PHYHD1, PHYKPL, PIF1, PIGB, PIGL, PIGM, PIGP, PIH1D1, PIK3R1, PIK3R2, PIK3R3, PIK3R4, PIM1, PINK1, PIP5KL1, PKMYT1, PKNOX1, PKP4, PLA2G3, PLA2G7, PLAU, PLBD1, PLCB3, PLCD3, PLD3, PLEKHB1, PLEKHG4, PLEKHG4B, PLEKHG5, PLEKHH3, PLEKHO2, PLK3, PLK4, PLOD1, PLOD3, PLSCR1, PLXNB1, PMAIP1, PMEL, PMM2, PNKD, PNMA1, PNMA2, PNMT, PNPLA6, POC1A, PODXL, POLDIP3, POLE2, POLE4, POLL, POLR1C, POLR2B, POLR2E, POLR2K, POMGNT1, POMT2, POP7, PPFIA3, PPIL1, PPIL4, PPM1B, PPM1F, PPM1L, PPM1N, PPP1R12C, PPP1R14B, PPP1R16A, PPP1R16B, PPP1R35, PPP1R9A, PPP2R2A, PRADC1, PRC1, PRDM10, PRDM4, PRDX5, PREX1, PRICKLE1, PRKACB, PRKAG1, PRKAR1B, PRKD3, PRKX, PRMT3, PRMT5, PRP4K, PRPF18, PRR13, PRR5L, PRR7, PRRC2B, PRRX2, PRSS8, PRX, PRXL2A, PRXL2B, PSEN1, PSENEN, PSMB2, PSMB5, PSMC3, PSMD14, PSMD2, PSMD5, PSMD6, PSMD9, PTAR1, PTEN, PTER, PTGR1, PTMA, PTP4A3, PTPDC1, PTPN18, PTPN9, PTPRS, PTRH1, PUM1, PWP1, PWWP2A, PXDN, PXN, PYCR3, PYGM, PYGO2, QPCT, QRSL1, R3HDM2, RAB11FIP3, RAB11FIP5, RAB12, RAB17, RAB19, RAB2A, RAB2B, RAB35, RAB38, RAB5B, RAB6A, RABEP2, RABL6, RAD50, RAD51D, RAD54L, RAMP2, RAN, RANBP17, RANGAP1, RAP1GAP2, RAP2A, RAP2B, RAPGEF1, RAPGEF2, RAPGEF5, RARG, RASA3, RASGEF1A, RASGRF2, RASGRP2, RASIP1, RBCK1, RBM22, RBM23, RBM28, RBPJ, RBPMS2, RBX1, RC3H1, RCAN3, RCC2, RCCD1, RCN1, RCN2, RCOR1, RCOR2, RECQL4, REEP2, REEP3, REPIN1, RESF1, REST, RETREG3, RETSAT, REXO1, REXO2, RFC3, RFFL, RGS12, RGS2, RHBDD1, RHEBL1, RHOB, RHOBTB2, RHOF, RIMKLB, RIN1, RIPK1, RMND1, RMND5B, RND1, RNF14, RNF144B, RNF145, RNF166, RNF168, RNF175, RNF185, RNF19A, RNF215, RNF220, RNF26, RNF38, RNF40, RNF44, RNF8, ROR1, RORA, RORB, RPL10A, RPL11, RPL13A, RPL17, RPL17-C18orf32, RPL22, RPL35, RPL36AL, RPL4, RPLP0, RPN1, RPP25L, RPP30, RPS21, RPS26, RPS29, RPS6KA1, RPS6KB2, RPS8, RPTOR, RPUSD2, RRP15, RSL24D1, RTEL1, RTKN, RTN2, RTN4IP1, RTN4RL2, RUFY1, RUNDC3A, RWDD1, S100A10, S100A11, S100PBP, SACK1F, SACM1L, SAE1, SALL1, SALL2, SAMD15, SAMD4A, SAR1B, SARNP, SATB1, SBNO2, SCAND1, SCAPER, SCGB3A2, SCHIP1, SCNM1, SCPEP1, SCYL1, SDCBP2, SDE2, SDHA, SEC14L2, SEC24A, SEC24C, SEC24D, SEL1L, SEMA3F, SEMA4C, SEMA6B, SENP1, SEPHS1, SEPTIN3, SERHL2, SERPINB1, SERPINB6, SERPINB9, SERPINE1, SERPING1, SERPINH1, SERTAD1, SERTAD3, SESN2, SF1, SF3B3, SFR1, SFRP2, SFT2D3, SFXN2, SFXN3, SFXN5, SGSM2, SH2B1, SH2D3A, SH2D3C, SH3BGRL3, SH3BP2, SH3GL1, SHC1, SHC2, SHISA4, SHISA5, SHKBP1, SIN3A, SIPA1L1, SIPA1L2, SIRAL2, SIRT1, SIVA1, SIX4, SKAP2, SLAIN1, SLC12A9, SLC16A1, SLC16A5, SLC18A2, SLC19A1, SLC1A3, SLC1A5, SLC22A17, SLC22A23, SLC25A15, SLC25A40, SLC2A1, SLC2A11, SLC2A4RG, SLC33A2, SLC35F1, SLC35F6, SLC37A3, SLC38A10, SLC38A12, SLC38A9, SLC43A1, SLC43A2, SLC43A3, SLC45A3, SLC45A4, SLC4A3, SLC4A5, SLC4A7, SLC61A1, SLC6A6, SLC6A9, SLC7A5, SLC7A7, SLC7A8, SLC8B1, SLFN5, SLMAP, SMAD3, SMARCA4, SMARCB1, SMC5, SMIM12, SMIM20, SMIM3, SMPD4, SMTN, SMUG1, SMYD2, SMYD5, SNAI3, SNAP47, SNAPC5, SNF8, SNPH, SNRNP40, SNTG2, SNUPN, SNX11, SNX21, SNX33, SORBS1, SOX11, SOX12, SOX13, SOX21, SP3, SPAG1, SPARC, SPART, SPC24, SPECC1, SPEN, SPIN1, SPINDOC, SPNS1, SPOCD1, SPP1, SPR, SPRED1, SPRTN, SPRY1, SPRY2, SPRY4, SPRYD3, SPTBN1, SPTSSB, SQSTM1, SRC, SRCAP, SRD5A3, SREK1, SRPK2, SRRM1, SRRT, SRSF5, SSBP4, ST13, ST14, ST3GAL2, STAMBP, STAP2, STAT6, STC1, STK11, STK11IP, STK17B, STK32C, STMN1, STMN3, STOM, STON1, STON2, STPG1, STRA6, STT3A, STX10, STX2, STX6, SUGP1, SULT1A1, SUOX, SUPT16H, SUPV3L1, SWAP70, SYNDIG1, SYTL1, TAC3, TADA2A, TAF12, TALDO1, TANGO6, TANK, TARBP2, TARS2, TBC1D10A, TBC1D10B, TBC1D19, TBC1D20, TBC1D22B, TBC1D9B, TBKBP1, TCEA1, TCF7L2, TDRD3, TEAD3, TEF, TENM3, TENT5B, TERF1, TERF2IP, TET3, TFAP4, TFCP2L1, TFRC, TGIF1, TGOLN2, THOC3, THOC6, THOC7, THY1, THYN1, TIAL1, TIGD5, TIMM10, TJAP1, TLE3, TLN1, TM4SF18, TM9SF1, TM9SF4, TMA7, TMBIM1, TMCC2, TMED8, TMEM106C, TMEM107, TMEM115, TMEM120B, TMEM129, TMEM132B, TMEM140, TMEM143, TMEM147, TMEM160, TMEM161A, TMEM167A, TMEM170A, TMEM18, TMEM184B, TMEM186, TMEM198, TMEM208, TMEM209, TMEM222, TMEM231, TMEM234, TMEM250, TMEM258, TMEM53, TMEM80, TMEM88, TMEM8B, TMEM92, TMTC1, TMUB2, TMX2, TNFRSF12A, TNFRSF25, TNFSF11, TNIP2, TNNC2, TNNI3, TNNT1, TNNT2, TNRC18, TNRC6C, TOB2, TOM1, TOP3B, TOR2A, TOX4, TP53I11, TP53I3, TPBG, TPCN1, TPD52L2, TPGS1, TPM2, TRAF2, TRAF6, TRAM1, TRIB3, TRIM13, TRIM16, TRIM2, TRIM36, TRIM4, TRIM41, TRIM46, TRIM56, TRIM71, TRIM8, TRIP10, TRIP6, TRMT1, TRMT112, TRMT61A, TRNP1, TROAP, TRPM3, TRPM4, TRPT1, TSC22D4, TSHZ3, TSN, TSNARE1, TSNAX, TSPAN14, TSPAN15, TSPAN18, TSPAN3, TSPYL1, TSPYL4, TSR1, TSR3, TSTD1, TTBK2, TTC1, TTC19, TTC3, TTC39A, TTC4, TTC9, TTC9C, TTK, TTLL1, TTLL5, TTLL7, TTYH3, TUBA1A, TUBA1B, TUBA1C, TUBB6, TUBG1, TUBG2, TUFM, TULP4, TXLNA, U2AF1L4, UBAC1, UBE2G1, UBE2L6, UBE2Z, UBLCP1, UBN2, UBR5, UBTF, UBXN1, UCHL1, UCMA, UCP2, UFSP1, UIMC1, UNC13A, UNC45A, UNKL, UQCC4, URM1, USB1, USE1, USP18, USP28, USP54, USP7, USP8, VANGL2, VASH2, VASP, VCAN, VDAC2, VEGFB, VGF, VIL1, VMA22, VPS26B, VPS33B, VSIG10, VWA8, WBP11, WBP4, WDR19, WDR33, WDR36, WDR5, WDR53, WDR54, WDTC1, WEE1, WRAP73, WSB2, WSCD1, WWC1, XBP1, XRCC4, XTBD1, YARS1, YARS2, YBX2, YIF1A, YIPF2, YWHAZ, ZBTB1, ZBTB17, ZBTB18, ZBTB2, ZBTB25, ZBTB3, ZBTB37, ZBTB38, ZBTB39, ZBTB44, ZBTB46, ZBTB7B, ZBTB8B, ZC3H18, ZC3H4, ZC3H7B, ZC3HC1, ZCCHC17, ZDHHC13, ZDHHC14, ZDHHC5, ZFAT, ZFP62, ZFTA, ZFTRAF1, ZGPAT, ZHX2, ZIC2, ZIC5, ZMIZ1, ZMYND8, ZNF114, ZNF135, ZNF212, ZNF219, ZNF239, ZNF274, ZNF277, ZNF281, ZNF282, ZNF318, ZNF329, ZNF346, ZNF358, ZNF398, ZNF425, ZNF48, ZNF483, ZNF485, ZNF514, ZNF524, ZNF526, ZNF544, ZNF557, ZNF577, ZNF579, ZNF613, ZNF623, ZNF629, ZNF649, ZNF689, ZNF70, ZNF740, ZNF775, ZNF784, ZNF785, ZNF786, ZNF827, ZNF830, ZNG1F, ZNRF3, ZRANB1, ZSCAN18, ZSWIM1, ZSWIM3, ZSWIM4, ZSWIM7, ZW10, ZWILCH
Column: 13059_2024_3365_MOESM2_ESM.xlsx-12hrs_E-P-IN-Gene

Paper: PMC11323586 (part 2 of 5)
